Gene lists read by software from the paper's tables and supplementary files (Rummagene). Names were converted to human gene symbols, whatever the organism studied; row order is not kept.

Genes (26): B3GAT1, CCR4, CCR5, CCR6, CCR7, CD14, CD19, CD209, CD27, CD38, CD4, CD40, CD80, CD86, CD8A, CEACAM8, CX3CR1, CXCR3, CXCR5, ICAM1, IL3RA, IL7R, KLRB1, NCAM1, PTPRC, THBD
Column: MSB-14-e7862-s009.xlsx-Sheet1-Unnamed_1
Caption: The pooled patient samples were then stained with a validated 37‐marker CyTOF antibody panel (**Table EV8**)  Table EV8  Click here for additional data file

Genes (25): B3GAT1, CCR4, CCR5, CCR6, CCR7, CD14, CD19, CD209, CD27, CD38, CD4, CD40, CD80, CD86, CD8A, CEACAM8, CX3CR1, CXCR3, CXCR5, ICAM1, IL3RA, IL7R, KLRB1, NCAM1, THBD
Column: MSB-14-e7862-s010.xlsx-Sheet1-Table_EV9_Coefficients_for_the_logistic_regression_model_used_for_classification_of_the_major_cell_subsets_NodLabel
Caption: to identify these populations in all the samples; fitted model coefficients are provided in **Table EV9**  Table EV9  Click here for additional data file

Genes (9): CCR4, CCR6, CCR7, CD40, CD80, CD86, CX3CR1, ICAM1, IL3RA
Column: MSB-14-e7862-s002.xlsx-Sheet1-Unnamed_1
Caption: of genes for these surface markers across the two timepoints was confirmed by RNA‐seq (**Table EV1**)  Table EV1  Click here for additional data file

Genes (10): CCR4, CCR6, CCR7, CD40, CD80, CD86, CEACAM8, CX3CR1, ICAM1, IL3RA
Column: MSB-14-e7862-s002.xlsx-Sheet1-Unnamed_2
Caption: of genes for these surface markers across the two timepoints was confirmed by RNA‐seq (**Table EV1**)  Table EV1  Click here for additional data file

Paper: PMC6110311
